Source: Rummagene, which extracts columns of genes from supplementary tables. Genes are given as human symbols even where the study used another organism, and not in the table's order.

Genes (124): AKT3, ANP32B, APOE, ATM, BATF, BCL2, BCL6, BLK, CCL1, CCL13, CCL17, CCL22, CCL5, CCL7, CCR2, CCR3, CD160, CD19, CD1A, CD1B, CD1E, CD2, CD209, CD27, CD274, CD276, CD28, CD38, CD3E, CD3G, CD6, CD68, CD8A, CD8B, CHIT1, CMA1, CMKLR1, CR2, CSF2, CSF3R, CTLA4, CTSG, CXCL13, CXCL5, CXCL9, CXCR6, DOCK9, EBI3, EWSR1, F13A1, FEZ1, FLT3LG, FOXJ1, FOXP3, FPR2, FUT5, GATA3, GNLY, GTF3C1, GZMA, GZMB, GZMH, GZMM, HLA-DOB, HLA-DQA1, HLA-DRB1, HLA-E, HSD11B1, ICOS, IDO1, IFNG, IL12RB2, IL17A, IL17RA, IL21R, IL26, IL3RA, IL5RA, KIT, KLRD1, KLRF1, LAG3, LAIR2, LAMP3, LTA, LTK, MAF, MARCO, MME, MPPED1, MS4A1, MS4A2, MSR1, NCR1, NEFL, NFATC4, NKG7, NUP107, OAS3, PDCD1, PDCD1LG2, PLA2G6, PMCH, PRF1, PRG2, PSMB10, PTGDR2, REPS1, RORC, RRAD, SMAD2, SMPD3, STAT1, STAT4, STAT6, SYT17, TARP, TBX21, THBS1, TIGIT, TNFRSF17, TPSAB1, USP9Y, ZNF205
Column: pone.0293400.s011.xlsx-S4_Table-S4_Table_Cell_type_and_immune_signatures
Caption: for FFPE and FF in terms of cell-type specific and immune signatures (also in **S4 Table**)  Cell type and immune signatures.(XLSX)  Click here for additional data file

Paper: PMC10602291
